Paper: PMC6272559
Source: Rummagene, which extracts columns of genes from supplementary tables. Genes are given as human symbols even where the study used another organism, and not in the table's order.

Column: molecules-20-05137.nxml--Groups
Caption: ICycler is shown in Figure 5; the quantitative DNA of HBV is shown in **Table 5**  Quantitative DNA of HBVF1F2F3F4F5F6F7
Genes (5): F2, ATP5PF, F5, F7, F3
